Paper: PMC13617918
Source: Rummagene, which extracts columns of genes from supplementary tables. Genes are given as human symbols even where the study used another organism, and not in the table's order.

Column: v1.xml-Table_5-miRNA_target_genes
Genes (8): CD274 DMD FGF9 HOXA9 MYC RGS2 TACC1 ZNF621
